Paper: PMC11973917
Source: Rummagene, which extracts columns of genes from supplementary tables. Genes are given as human symbols even where the study used another organism, and not in the table's order.

Column: jp4c08116_si_001.pdf-0-Unnamed_0
Genes (6): C2, C3, C4A, C5, C6, C7
